Paper: PMC4136546
Gene lists read by software from the paper's tables and supplementary files (Rummagene). Names were converted to human gene symbols, whatever the organism studied; row order is not kept.

Column: v1.xml-Table_1-Gene_symbol
Genes (11): CALR, CANX, DNAJB11, ERP29, GBA1, HSP90B1, HSPA5, PDIA3, PDIA6, PLOD1, SERPINH1
